Paper: PMC12500934
Source: Rummagene, which extracts columns of genes from supplementary tables. Genes are given as human symbols even where the study used another organism, and not in the table's order.

Column: 41408_2025_1358_MOESM3_ESM.xlsx-Table_S3-Table_S3
Genes (49): ZNF736, DHDH, CADM4, MED15, NTN5, SVIP, PSG4, PCGF1, CMC2, TADA1, MS4A1, TAF5L, BAX, SPIB, PARM1, MED13, KEAP1, SLC8A2, ATAD3B, SPHK2, SETD1B, MTA2, PRKD2, TADA2B, ZNF222, KPTN, GYS1, NDUFS7, CCDC9, XKR9, KRTAP19-7, PHLDB3, TMEM143, SUPT20H, IZUMO1, DBP, KAT2B, C5AR1, TAF9, PLAUR, LYPD5, CA11, MED12, CD37, CLASRP, FOXK1, BICRA, PLA2G4C, LEMD3

Column: 41408_2025_1358_MOESM3_ESM.xlsx-Table_S5-Unnamed_8
Genes (428): PCLAF, SMC2, REXO5, CHTF18, CARHSP1, LIAT1, SCIMP, TMBIM1, AURKB, CYBB, CCL22, CENPI, CDC20, MIDN, GZMB, BIRC5, GINS2, SIX4, SYBU, CCNB2, CST7, STMN1, HVCN1, MATCAP1, CDCA8, PRR11, MAD2L1, TYMS, ZWINT, C5AR1, RAD51AP1, ESCO2, EIF1AX, GTSE1, DPF1, THAP12, ERMN, CXCL9, TP53I3, C18orf54, TMEM106C, GPRIN3, INHBA, SCARF1, CCND2, ITPRIPL2, ELAPOR1, PAQR4, UBE2C, CDC25A, MTSS1, ILDR2, TACC3, RAB33A, SMC4, CPM, PFN2, SAMD12, SAPCD2, DSCC1, CXCL13, NCAPD3, SKA3, TROAP, KIF13A, CDCA2, UHRF1, HOXB7, HMMR, NLRP2, DONSON, MCM2, HAGH, STIL, MAPK12, RRM2, CENPK, MYO6, RAD51, ARHGAP11A, AKAP12, KIF23, AFF1, PWP2, GMNN, PTGS1, TIMELESS, HMGB2, THNSL1, NSD2, ORC1, CCDC150, CDT1, UXS1, DGAT2, SPIRE1, WDR91, EXO1, HASPIN, CSRP1, CRYZ, FARP1, XK, SLC15A3, ITGA4, AHR, CAMK1, CCNB1, KIF11, DEPDC1B, RHBDF2, PIF1, LDLRAD4, DTX3, FMNL3, CDC25B, SIAH2, IQSEC1, RPS27, XCL1, DUSP15, TMOD2, LIMA1, FAM111A, CHAF1B, CCNF, CD109, ZNF483, SPART, CEP55, TIMM10B, RTKN2, NCAPG, E2F2, NATD1, CDCA5, PRF1, CENPM, CCL17, PCGF5, REEP4, ELOVL5, VCAM1, IGF2BP1, WDR35, NDC80, SACK1D, PHACTR2, SCRN1, RAB34, RPS6KL1, MCM6, FZD6, DDX19B, OIP5, RSPH1, KIF2C, BUB1, SREK1, TMEM54, SPTLC2, EZH2, ADGRB2, RAB3B, ARHGAP17, UBLCP1, CCDC34, PIK3R3, TP53I11, ACTN1, ADAM9, CCNA2, HDX, TRAIP, WSB1, DBF4B, LY86, HJURP, NR2F6, DENND11, USP13, RYR1, RIC3, KLF8, MACROD2, CENPQ, KIF24, STRIP2, POLE2, FOXM1, FOXO1, CDK1, E2F8, DIRAS1, STRADB, SMTN, NARF, RFC4, CENPW, SYTL3, CCNE1, MS4A7, FGD4, BAK1, PSMA8, LRP5, TICRR, UNG, LGALS3, CCDC152, SLA, ZNF629, KIF20A, CD226, TLR6, TNFAIP2, HROB, ATAD2, PPP1R9B, CBLN2, DLX4, ASRGL1, E2F1, CDK2, CLSPN, RAB31, ZNF502, FCER2, ADI1, TTLL7, CMTM3, P3H4, RTTN, TSEN15, ANK3, PLK4, SPC24, DTL, SPAG5, ZNF208, EOMES, TSPYL5, STARD10, WDR62, CDCA3, VPS50, HIRIP3, DNA2, MYBL2, IL2RB, C8orf89, TC2N, ANKRD50, TK1, MNS1, NCAPH, CEP152, GFI1, ZNF559, FGD2, PLAC8, HIC1, SYNGR2, TMPRSS6, MTFR2, RECQL4, DIAPH3, PBK, MLLT3, TPX2, ERCC6L, GAREM2, PCNA, KCP, SHCBP1, GPRC5C, JAZF1, ENDOD1, C12orf75, MS4A1, LOXL2, C1orf162, SFXN1, C21orf58, SSTR2, INO80E, UBE2T, NRG4, PKMYT1, TTK, DNAJC5B, SKA1, PARPBP, CLIC6, ZNF300, HAVCR2, BEX4, RARA, TG, ZNF677, HACD2, NKTR, RAB39A, ALOX5, CNN3, CADM4, CCND3, IL15, STAC3, NFKBIZ, THRB, MGAT5, SOCS2, PRKAR2B, KANTR, CLEC20A, MEX3D, AURKA, ZNRF1, SLC43A1, KCNH8, LRRC20, LAX1, NAPRT, RAD54L, TLR10, ROBO1, DYNLT3, AHI1, ULK3, GAPT, CDC45, NCAPG2, IL13RA1, BRCA1, ARHGEF39, ECT2, CADM3, CIP2A, CDC6, ZNF385C, SERPINA1, MCM4, ATP9A, H2AX, CENPU, L3MBTL4, F11R, KIFC1, DBN1, GRIN2D, ZNF354C, AUNIP, PLD4, TCF19, SQLE, ASF1B, BRD8, CIT, RRAS2, DHFR, GNG7, KIF15, ADGRG1, CCNE2, CXCL10, RHOB, NT5DC2, LRRC61, DUT, HELLS, CHEK1, CKAP2L, SPATS2L, PHF19, RASGRP4, MYO1C, CDC42BPB, TLR1, POC1A, SGPP2, NUDT9, PTPRJ, WDFY4, DSE, E2F7, MELK, TOX2, OR2T10, POLQ, RACGAP1, PABPC1, LIG3, VCF1, KSR1, SSBP4, PTTG1, LMNB1, POGLUT3, PGPEP1, PDE8A, AGFG1, JAM3, KIF22, ZDHHC14, VCL, WNT10A, TFDP2, IRF3, LRG1, CHAF1A, LARGE2, NCAPD2, FANCI, FNIP2, BUB1B, MYL6B, KIF18A, WDR76, RPS6KA6, KIF4A, ZNF727, CENPN, NUF2, CD8A, PPM1L, GINS3, CR2

Column: 41408_2025_1358_MOESM3_ESM.xlsx-Table_S5-Unnamed_9
Genes (429): WDR35, MS4A7, MIDN, ZNF300, CDT1, TLR6, C21orf58, EZH2, NCAPH, CDC25A, PCNA, BRD8, ZNRF1, NKTR, HROB, PRKAR2B, VCAM1, FARP1, NCAPD2, BUB1B, RAB31, TNFAIP2, CPM, E2F2, THRB, CD226, TOX2, PSMA8, MAPK12, BRCA1, ZNF483, CLSPN, AHI1, ITGA4, RECQL4, NCAPG, KCNH8, LRG1, PLK4, LRRC61, SIX4, CCL17, CDCA2, BAK1, CLIC6, H2AX, PCLAF, GAPT, WNT10A, LRRC20, STMN1, ITPRIPL2, CR2, MYBL2, SREK1, LDLRAD4, SMC4, CDCA8, C12orf75, SLA, IL13RA1, PPM1L, KLF8, MCM4, CSRP1, SPAG5, CEP152, ZNF208, SERPINA1, AUNIP, ARHGAP17, CCL22, SIAH2, UNG, CARHSP1, CDCA5, STIL, MYO1C, DSCC1, NLRP2, SMC2, MYO6, F11R, SQLE, DBF4B, GMNN, PTTG1, RYR1, MATCAP1, ORC1, NATD1, KSR1, TMPRSS6, TICRR, HAVCR2, SAMD12, UXS1, ALOX5, RPS6KA6, TC2N, CENPM, TTLL7, GPRC5C, DSE, INHBA, LOXL2, ERMN, L3MBTL4, DONSON, BIRC5, KIF15, SSBP4, EXO1, TROAP, KIF24, MACROD2, PIF1, ELOVL5, KIF13A, ZDHHC14, RAB3B, HOXB7, GNG7, KIF23, TPX2, MEX3D, TTK, E2F7, E2F8, RARA, PRR11, CDC6, DDX19B, PPP1R9B, LIG3, DNAJC5B, KCP, MELK, CENPK, CENPW, AHR, ZWINT, ADGRB2, TMEM106C, HASPIN, FOXO1, NUF2, FANCI, HJURP, CENPI, HACD2, GINS2, RHOB, ADGRG1, DBN1, RAD54L, LRP5, RRAS2, SSTR2, C1orf162, CIP2A, RASGRP4, SHCBP1, MCM6, CENPU, TLR10, SPATS2L, CADM3, CDK2, CD8A, GTSE1, AFF1, STRADB, RTTN, LIMA1, TMBIM1, TP53I11, EOMES, LAX1, TMOD2, ANKRD50, PTPRJ, GRIN2D, AURKB, CKAP2L, FCER2, RRM2, DTX3, ADAM9, GZMB, OIP5, PHACTR2, GAREM2, CST7, TSEN15, IGF2BP1, GINS3, RPS6KL1, POLE2, PWP2, WDFY4, OR2T10, CEP55, RAD51, VCF1, TACC3, RFC4, STRIP2, WSB1, RTKN2, ZNF354C, XK, KIF2C, PLAC8, SYTL3, TLR1, DUSP15, ACTN1, FMNL3, AURKA, RSPH1, JAM3, SLC43A1, SYBU, KIF22, SYNGR2, ANK3, SCARF1, CMTM3, JAZF1, ZNF559, SKA1, WDR62, ECT2, DYNLT3, DNA2, INO80E, CAMK1, NCAPG2, ROBO1, ZNF502, DEPDC1B, ESCO2, BEX4, POGLUT3, THAP12, CHAF1B, MGAT5, ZNF727, HMMR, FAM111A, RHBDF2, NFKBIZ, CENPQ, NDC80, TP53I3, REXO5, AKAP12, CDC25B, CCNA2, CCNE1, NT5DC2, VPS50, EIF1AX, UHRF1, ZNF385C, MS4A1, SMTN, DPF1, DIRAS1, TRAIP, PHF19, PKMYT1, UBLCP1, STAC3, LIAT1, CXCL10, MCM2, NUDT9, PCGF5, WDR91, CCNE2, FGD2, TIMELESS, LY86, KIF11, NBL1, CHAF1A, CRYZ, C5AR1, DUT, HIC1, ULK3, MAD2L1, HAGH, DENND11, PDE8A, TG, CXCL13, SFXN1, TSPYL5, VCL, MYL6B, GFI1, SPTLC2, PAQR4, TCF19, CCND2, CBLN2, CHTF18, MTSS1, CCND3, LMNB1, NR2F6, E2F1, PGPEP1, ELAPOR1, PIK3R3, PBK, CLEC20A, FNIP2, SPIRE1, KIF4A, IL15, KANTR, PARPBP, C8orf89, MTFR2, CXCL9, STARD10, TIMM10B, SACK1D, ARHGAP11A, RAB33A, ERCC6L, P3H4, ILDR2, CDC20, BUB1, PABPC1, TYMS, WDR76, NARF, SCRN1, PFN2, RACGAP1, TK1, XCL1, CCNF, ASRGL1, NRG4, IL2RB, MNS1, PRF1, KIFC1, RPS27, NAPRT, UBE2C, POLQ, CIT, ADI1, SGPP2, TFDP2, CDC45, KIF20A, SLC15A3, FGD4, RAB34, CADM4, ATAD2, ATP9A, LGALS3, PLD4, ZNF677, LARGE2, FOXM1, CCNB2, UBE2T, SAPCD2, TMEM54, CCNB1, CD109, IQSEC1, IRF3, DTL, SOCS2, SCIMP, CCDC152, RAB39A, CCDC34, CDC42BPB, HMGB2, CHEK1, ENDOD1, CDK1, RIC3, SPART, RAD51AP1, C18orf54, FZD6, HDX, THNSL1, DLX4, POC1A, DIAPH3, AGFG1, NSD2, MLLT3, CCDC150, DGAT2, KIF18A, USP13, ASF1B, HIRIP3, HVCN1, CDCA3, HELLS, CYBB, ARHGEF39, NCAPD3, SKA3, CENPN, REEP4, DHFR, GPRIN3, ZNF629, PTGS1, CNN3, SPC24

Column: 41408_2025_1358_MOESM3_ESM.xlsx-Table_S6-DEGs_p_0_05_between_surviving_or_deceased_DLBCL_patients_that_received_R-CHOP_therapy
Genes (2333): ACTB, IPO9, SYNE1, PTEN, DRD2, SEPTIN4, TAOK3, VMO1, B4GALNT4, ANGPT1, PDLIM7, CAB39L, MUC2, TTC27, NUDT14, TATDN2, ERCC5, EVPLL, TRMT10C, ARMC5, SRXN1, FNDC1, PRPSAP2, SCAF4, FARSB, EBF1, PTPRJ, FAIM, NAB2, ATP8B4, FAM9A, TNRC18, UNC93B1, ZNF26, RCAN2, PPOX, SPSB4, SSBP3, SLC15A2, GPRC5D, HTR7, KDSR, EFCAB13, MAS1L, NFKBIZ, NPM1, N4BP2L2, SPINK2, SLC9A3, OR8B8, YRDC, CCDC71L, SEC11A, ZNF555, DCAF6, HDAC10, LCORL, ABCA8, FOXP4, KLHL8, RPUSD3, IRX5, HEBP2, MBNL2, ELOVL6, ID1, ACTR2, RICTOR, AURKA, HMGN1, PUS10, RRAGC, DAPP1, ABHD17B, SLC25A25, AMMECR1, KALRN, ITGA7, LSM8, CNTRL, ELL2, SCN2A, ARHGAP29, C1QTNF7, AKAP1, TPCN2, RNASE6, RHPN2, ICA1, KAT6B, UBXN6, KY, ADGRV1, TMEM129, CAND1, SPTBN1, SLC52A1, EDN3, TONSL, ERCC8, SCNN1D, HYKK, VWA1, MOCS1, SOBP, KIF6, EMSY, LSP1, BTBD8, CSF2RB, GLO1, OGG1, CCT5, ACR, PLCXD1, TGFBRAP1, CAV1, CHRNA3, GPRIN2, SPTAN1, IRAG1, OIT3, SPATA21, PRKCH, GLYATL1, FASTKD4, ENO2, NTRK3, CHADL, CD59, CIAPIN1, RAP2A, CCT6A, SCRT1, TNIK, DRC9, MTF2, CCKAR, PHF1, ADH1B, DENND3, FAM234B, FOXN3, BLMH, UBE3C, KANK2, MCEE, CYP27B1, PTCD3, OPRK1, FH, ZPBP2, GSTA4, CD300LF, RPL38, ZNF326, HIBADH, KDM4B, PCK2, ZNF74, CRIP1, BCKDHA, ZFP64, AK8, HS2ST1, HEATR1, SUMF2, CGNL1, OR13C4, GRPEL1, BRDT, LACRT, SLC12A3, RASGRP1, KLHL3, ARHGAP1, MEIS1, LY75, MBTD1, ABCC3, ZFPL1, GRK4, L3MBTL1, UBE2Q2, PARP12, IL40, CD33, SLC25A43, SLC1A1, WFDC8, SP3, YEATS2, MYO16, ACSL5, DCTD, CREB3L2, ANXA2, PRRG3, ABHD12, CEP126, SFI1, MME, ADGRL3, TOX3, MAST3, OPN3, ZNF839, AGXT, PDE4B, CHRM2, POU1F1, SOX8, NEURL2, RNF144B, ACSBG1, CPOX, AIF1L, INSYN1, CEBPA, TCL1B, ACRV1, NR3C1, DMAC2L, TMEM39A, SPDYE1, HOXA10, ACP1, KCNT1, FAM53B, KANSL1L, APOBEC3C, MIB2, MFAP3, FAM219B, SH2D1A, NAP1L4, U2AF2, ZEB1, ST3GAL3, SERTAD4, SLC7A11, MYO1B, RBP2, EDNRB, TMC6, C6orf141, MOB3C, FNIP2, HMGCLL1, UCK2, ZSCAN22, MATCAP2, NRXN2, GUCY1A2, JAM3, BSN, MSC, SMIM13, PDK1, LCK, ZXDC, FKBP15, OR5J2, ZMPSTE24, PCDH9, ZDHHC2, MRO, TBC1D24, VGLL2, CSF2RA, NR1D2, HAUS5, ERGIC1, PPP1R1C, PBLD, RNF19B, GPX3, R3HDM1, BPTF, CEP70, MRPS30, RABL6, TNFRSF4, HSPH1, MACIR, CDK19, HDC, PECAM1, SMKR1, SLC16A9, CDK18, AMELY, PADI4, ABHD18, CD47, SCAF11, METTL26, USP51, RYR2, C3orf80, SLC38A10, SYNGR2, TSEN2, UTP11, SACS, HES2, DLGAP4, GNPDA1, SIAE, MOCOS, SELENOP, ACAP3, BUB3, LYZL6, TRIM73, PPARA, TPH2, SKP1, LAMA3, ANKRD12, AP2B1, POFUT1, POLR3D, CD80, STAB2, DENR, L1CAM, IDS, LDHD, RHAG, FCRLA, PDLIM3, SYCE1, CYB5B, CD1E, REG4, ASB13, NUTM2B, VIPR2, ZFP37, CCL8, ANKRD40CL, PCDHB13, INSC, DNAAF5, SLC38A5, PET117, TSLP, DRAXIN, SLC33A1, MACROH2A1, LYZ, ARHGAP27, CCDC197, PRDX4, RCAN1, ZSCAN30, CDKL5, LONP2, METAP1, STS, GSTCD, CCL27, ECE2, ZBTB20, CREM, MICAL1, COL6A1, MTUS1, SLC13A3, AHSP, TLX2, EAF1, GNL2, SEC61A2, TTPA, NRDE2, HIRA, TMEM259, DNAJC28, MTMR9, LRRC59, RNF217, TMEM177, CNTNAP4, TMEM41A, WWC3, DEPDC5, MS4A4A, MTERF4, ACSF3, UBE2H, GTF2F2, PIGH, DNAJA3, CRB3, LARP1B, PPP2R2B, CEND1, CCL23, CDK8, CPSF7, FARP2, SLC5A1, SMARCE1, ABCC9, COPA, CCR2, SLC15A1, GTPBP3, RGS7, SSH3, ARAP2, PARP1, ESPN, INTS1, ATP1B3, RSKR, ACSM3, RBM6, S100A3, TEDDM1, DNAJB4, LOXL4, HLA-DOA, BHLHA15, MRPL40, LZTS1, SMPDL3B, KLHL24, GINS4, RUNDC3B, MSTO1, PNLDC1, SMARCA2, IL4I1, FGFR4, PPP1R1B, NAV1, RBP7, LGALS3, EHF, AUNIP, KDM4C, MGAT5, SPATA13, IGFBP3, SLC25A6, NEK8, CD2, ZBTB32, RER1, KLHL6, USP2, RBMX, TM2D2, SLC5A12, ZCCHC7, CFAP100, NOS3, SLAMF1, SRPK1, GCLC, AAK1, GPRC5B, TASL, LDLR, CASD1, HSD17B14, ZNF354C, GNRH1, IQCB1, FOXK2, SERBP1, MOG, ASMT, NKIRAS1, HSD17B4, OR51B2, BSPRY, NOP16, GPR157, SUB1, GRM7, DYNC2LI1, ENTHD1, SNX21, ARF1, KCNQ2, PGBD2, UCHL1, BLTP1, ITPKB, NQO1, ZNF678, SPCS3, TM4SF18, SH3KBP1, CCL18, IDH2, ADIRF, MYH11, OBSL1, DIAPH1, PPP1R14D, CLOCK, PATJ, MALT1, PPARG, FAHD1, FAM168B, MACROH2A2, PIGL, SYTL4, BICDL1, PPP4R1, NKX2-8, NUP42, FCGRT, FRA10AC1, ACOT11, TMEM50B, STAT4, VASH1, KNSTRN, ZNF235, TMT1B, C4orf46, PLAAT2, SCD5, TMED8, CCR7, NT5DC2, CHPT1, FGFR3, FAM3C, UFSP1, DIPK2A, ABL2, STMN3, MC5R, TPSAB1, ODAD3, CBY2, PALD1, PDE4D, PHKA1, TCTN3, RELT, NIPA2, PTCRA, MTRR, PLA2G12A, ASB1, TDRD3, TIMM44, NGRN, TTLL7, POLR3A, HBG2, SNTA1, RAB11FIP1, GNL1, HGF, CIITA, PDX1, ABTB1, SLC35G3, CEP76, TMEM168, EPB41L5, F11, OR5V1, OSBP2, MXRA5, DNHD1, CCDC28B, ONECUT1, BTLA, SIK3, DLG1, CAMKK1, FAM107A, SH2D2A, TEX9, NCLN, TGIF2LY, HENMT1, RHBDF1, LYVE1, PCBP2, GALNT15, ZNF586, B4GALT3, FOXP1, ERLIN1, FRMPD3, PATE2, NFIX, TOB2, KLF6, CLN8, NPEPL1, SSR1, ALOX5AP, TMEM218, LRFN4, PDLIM1, PBX4, FKBP8, HR, S100A8, JPH3, WDR53, LARS2, RPS24, MGAT4B, RHOT1, FBXO45, NFYA, PRKCD, BPIFA2, MEF2C, SREBF1, RSPH14, MRTFA, XBP1, THRB, TNFRSF11B, FASTKD1, UTRN, ENPEP, REXO2, CFAP65, MROH2B, ZFAND4, PPP1R14A, GAL3ST1, CCDC136, DPYSL3, CPLANE2, NLRP4, WDR75, ALDH2, MAP6, MPZL1, PSIP1, ZNF318, KIF13B, NCOR2, CCT7, PDE2A, MAPK8IP3, RAPGEF2, CD40, CPPED1, RBMS3, RPL10A, HDAC1, BIVM, BCL11B, AKAP10, POLR3H, FKBP11, MAPK1IP1L, TIGIT, ADAM12, AP4B1, CCND2, ZDHHC13, SGCA, PRSS33, DPAGT1, COL4A4, ANO1, OLAH, USP16, PKNOX1, C3, CERS5, MRTFB, MDGA1, PFKFB1, DCLRE1B, AZI2, GPR83, TCF12, CSDE1, NUP50, DIS3L2, JAML, SLC7A6, SPRED2, HMOX2, ZNF780B, ZNF16, CBFA2T3, ADK, ESF1, EIF2A, USB1, NAGPA, RPS4Y1, PDCL2, SLC6A16, SRD5A3, CDKL2, PFKL, EIF3K, GUSB, DUSP3, SLITRK3, FTSJ1, KDM2B, TGFBR1, NIFK, KCMF1, ZNF226, WDR43, NEK3, PABIR3, PHACTR1, ATP6V1A, TAGAP, HOPX, PAMR1, USP20, CTTN, EID3, TNFRSF10B, GPR27, GALNT7, METTL8, TECR, RAP1A, SLC25A37, NPBWR1, DSPP, ARHGEF37, RTN2, TMEM95, TFPI, GREB1L, PARD6G, PLPPR3, FA2H, BCAS4, DFFA, ADAMTSL5, C21orf58, NEUROG3, NDST4, CD300C, GYPA, ACTL10, APOC3, FAAP24, FOXD1, HSPB9, MAOA, VPS37C, LAMP3, MAML3, SFXN4, SLC13A2, GPATCH2L, PIGK, MRPS22, SAMD4B, FKBP4, TANC1, USP49, CDH11, ZCCHC14, LAIR2, ZNF749, SYNE2, RNF149, CCDC152, SAMD15, ALDOB, TOMM70, ZMYND19, OR1J2, MTHFR, THADA, MTSS2, TP53AIP1, GPR137B, HERPUD1, PYCR1, CD36, TGM5, C1orf162, CDK13, SYK, PYGB, RHBDF2, LTBP2, TSR1, PTAFR, SIGLEC11, APBA2, ACSS1, USP48, ITGAM, BMX, SERP2, SPATA6L, BBS7, ICOSLG, IL1R2, IMPG2, UBE3D, APOA4, ABHD11, CYCS, KIAA1328, NKTR, FADS2, INTS11, TRIM58, PRR14L, ZNF10, S1PR1, PARVB, SPIN3, FADS3, SRPRB, GMPR, LPCAT4, ZNF169, GRAMD4, CKAP4, RAB3GAP2, MYO1C, RALGPS1, UTY, ELL3, KIF26B, SELENBP1, RANBP2, CELF4, C15orf61, NCOA1, PXK, MTHFD2L, ILDR1, CEP83, EPDR1, DYM, TENT2, BAZ2B, PDCD4, UGP2, TASOR2, REL, TIGD4, OCA2, WDR91, MEGF8, SAMD13, ESRRB, YME1L1, SDC3, PRUNE1, SERPINA9, PDK3, CALML4, VASH2, SEMA3B, PTGER2, CEP131, STIMATE, OAZ3, GANC, OR52D1, MAG, TRIM16, PTMA, MERTK, ZFHX2, MASP2, EIF2B4, FANK1, TAF10, AKR1B1, ACLY, INAVA, CCR4, DENND5A, SIPA1L2, WEE1, PLA2G6, UPB1, FOXD3, STRA6, HBD, QDPR, PPDPF, H3C3, C3orf52, WFDC10A, PAEP, GGTA1, CCDC125, DNMT1, TMT1A, KMT2D, MARCKSL1, EIF1AX, ZNHIT2, SIRAL2, FCRL5, PTRH2, THRSP, DUSP10, TNF, GOSR2, IL10RB, LYAR, NOSTRIN, ADNP, GRM1, MASP1, DPF1, DCTN2, SPHK1, FOCAD, MSI2, LRRC19, CD83, ARHGAP4, MYBL1, B3GALT4, PLAU, TACR1, IKBKE, MIMS1, CD5L, TIMM21, USP34, INO80D, PNP, CCDC183, RPP38, PIGF, TMEM132A, CHMP1B, MARCO, SLC39A12, BRWD3, SLC20A1, APOA1, FGF18, MAST1, DIS3L, ADRA1A, LIG3, ADRB2, SEC61A1, CCDC178, RBM33, SPATA12, PKLR, TMEM161A, C1orf56, IRAG2, LANCL1, HSPA12A, CUL3, RSPH3, KMT5B, DPH5, P3H3, IL22RA2, MRM1, RRAD, FABP1, KANSL1, NAF1, SPAG8, FBXO21, CYB561, MBLAC2, ATG10, SULF1, KCNMB1, MRC2, VWA8, MAL, CCDC120, SNAPC3, PTK2, LIFR, LPIN3, ZFTRAF1, QSER1, BASP1, GLDN, CNTNAP2, IL1A, GATA4, SZRD1, RSL1D1, RAB18, ZBTB40, C3orf62, FCRL3, CUX1, SIRT6, CCDC110, NACC1, LAMB4, BCAP29, CXCL12, PALM3, RBBP4, LAT2, IZUMO4, TSPAN12, LNP1, FBL, FAM120AOS, HIPK2, NEDD4L, NFE2L3, PAQR5, CD3E, HUNK, NHERF4, GYG1, ATP2B1, RPL35A, PLTP, MTDH, CRCP, CSF3, SLC39A6, DCAF7, EVA1B, LGI2, SOHLH1, DHX34, KLHL21, AGPAT5, CLDN9, CARMIL3, GABARAPL1, ATE1, APOB, CCL5, ABCE1, ABLIM2, BRI3BP, SRM, FGF12, KANK1, APOBEC4, PBRM1, CDH2, RAB27B, AIRIM, NT5DC4, ASL, RPS6KA6, BCL11A, FGFBP3, NUDT6, ANKRD13A, CCSER1, PTPRE, ACAN, CPEB2, NEK6, MAPK4, RIDA, SREK1, CD84, FABP4, ACHE, CEL, TRIO, UAP1, FANCA, ALDOC, AEBP2, SLC24A1, MMACHC, RAB2A, ABI3BP, SPDEF, CA7, ASXL2, BEGAIN, TAPT1, EXO1, ZNF512, ARHGEF26, MBD2, PPME1, NOLC1, CHERP, NPY5R, LIMD1, SLC18B1, RIMKLA, TMEM106C, RUFY3, DNAJC13, NLE1, NF2, FN1, ARRDC3, LRPPRC, DECR1, WDR4, NOP56, USP31, GPR15LG, ETS2, SLC23A2, RABEPK, FAM185A, MTMR3, AZIN2, MSH6, CTAG2, PECR, CFAP53, MSMB, VPS26B, SWAP70, ELMO2, ELK4, CHD6, AVEN, ATP8A1, ADAM21, ACP3, FES, ATP6V1H, GHRL, KLHL36, CD320, STAP1, SMOX, GARIN4, STK32C, AGAP2, FUT3, BCL2L10, POLR2B, VSIG10, FHAD1, TPRA1, MRPL30, TNFAIP8, PMEPA1, SMIM32, MRRF, TOR1AIP2, FNDC3A, CPM, POU2F1, C19orf73, TRIM44, LPP, ESYT3, CABP1, HSD17B2, FABP6, FNBP1, DALRD3, MCOLN1, AKR1C1, KLHL13, TMCO1, AKR1C2, F12, TRPC4, MARK1, GNG8, NBEAL1, MTCL2, ANOS1, ERBB2, TSLIG3A, RFXAP, SIGLEC15, TRNT1, GATB, PPP1R12C, RIPK1, KIAA1143, DAB2, DAZAP2, L3HYPDH, TRPM7, TCP1, SPPL3, DUSP1, BRAP, PSMB7, PRXL2A, TNPO1, C19orf44, SUSD4, GTSF1, CFTR, SH2B2, HGSNAT, TMEM196, LATS2, PIGX, TBCK, RAPGEF5, UMPS, TMEM265, GMIP, POLR1C, ME2, AMD1, ZNF875, PKD1L1, LILRB5, NLRP11, POLR1B, ACKR5, PEBP1, ZNF543, SBSPON, RFTN1, TMLHE, SESN1, ZBTB8A, TAS2R3, FMNL3, PGK1, SCGB3A2, NRDC, VPS33A, ACAA2, AFF1, ADAD2, PCED1B, LRCH3, EBPL, SPATS2, SHISA6, ULBP3, ICOS, MTHFD1, VKORC1L1, CYB5R5, UGT8, C7orf33, ROR1, PCYT2, HMGA2, GALNT14, EIF1AY, ZNF823, PIP5K1B, TNFRSF9, CSTB, DDOST, ATPAF2, NETO1, HSP90B1, ACTN2, ITSN2, SLC35G1, URI1, AGTR1, MFHAS1, MAST2, MON2, SLC45A2, CXCL2, PMS1, CAVIN2, CUL9, SERPINB9, IL6, CYP2R1, STEAP3, RAD23B, MYRF, GIGYF1, PIP4K2A, CHD9, SLAIN1, VSTM1, BIRC3, XPO5, HSPB7, TCAF1, UST, FUNDC2, DPYSL5, KLC4, CCDC85B, KLHDC1, GAS2L1, HUS1B, NPC1, MAGEA1, MYCT1, PSEN2, CCDC51, ASXL3, COA7, ZNF551, PLCG2, TPCN1, TRA2A, WDR86, TRIM38, UQCC1, GFPT1, POLR3E, ABHD10, HABP4, TNFRSF18, PTP4A1, ARMC7, MARCHF8, SPIC, TMEM222, EVX1, DUSP16, COQ4, JADE3, MYEOV, ERP29, CPTP, ADAMTS8, LMAN2, MREG, SREBF2, PLPPR4, TMEM97, GCFC2, PF4, LANCL3, MYC, CNKSR1, CCNB2, NTRK2, ANKRD35, CPA2, TMEM255B, SEPTIN2, NOL10, APH1B, DIP2A, MRPL44, AURKAIP1, MTSS1, SLC3A1, GALE, S100Z, HBB, ADCYAP1R1, GLRX3, TAAR5, NIT2, PRAME, CFAP221, PDE3B, MRPS12, C5AR2, SMIM10, IVNS1ABP, CD9, PGGHG, H1-8, CILP, ELOVL5, ARHGEF12, SLC25A53, ITPRIPL1, PAK2, SLC35F2, ALPK1, IQUB, HACD1, TJP3, ZNF611, TMEM37, SPACA4, TFF3, HOXA11, NXPE1, AHI1, LMO2, SEL1L3, MED13L, RNF207, CACNA1C, RBM22, CAMK1, MYH15, ISL2, CDC50B, ZNF639, SFXN5, OR2H1, MIB1, TAF1, TMEM165, FGFR2, ZNF397, ZNF485, ZNF3, GATA3, PHTF2, SPACA6, LILRA2, DCAKD, BLOC1S3, BPGM, TMEM220, BRD3OS, TINAGL1, CBX5, HOXB8, KLHL27, RAPSN, PASK, SST, SGMS1, GCHFR, RNF187, RNF34, KNOP1, TTC9, ACTRT3, XPOT, TTLL12, PRDX2, AUTS2, IPO4, BCL7A, ZFAND6, PYDC1, ARHGDIA, RAP1GDS1, BMPR1A, SPMAP1, IMPDH2, GARIN5A, ZNF385D, CHD1, WWP1, ZNF324B, SMARCB1, PRKD3, HPS1, TRIT1, NAALAD2, DNAL1, MS4A1, DVL1, ABCC6, FOLR3, FBLL1, FOXN2, GNRHR, TRAPPC6B, ROBO1, GABRA2, MANSC1, CACNA1E, RETSAT, KLF13, MYH7B, FBLN1, SCN5A, EEPD1, CD300LG, BTBD18, BCL6, CD55, ZIM2, MAP3K4, ANKS1B, CCDC181, TAS1R1, FGF11, TNFAIP1, FANCD2, TMEM223, CELA3B, NOL4L, AMN, ARMC3, ATRNL1, TNIP1, RASL11A, MLX, MED8, WNK2, DBT, PTRH1, GPLD1, TAL1, SLC2A6, SIGLEC1, LEPR, OTULIN, POLN, CMTM7, RBM4, ABHD6, MRPL3, KAZN, CNPY2, FOXP3, CHST2, KCNIP3, SLC25A20, MPST, ZSCAN12, AFG2B, ALAS2, TRAPPC10, LCLAT1, C1QTNF6, MBNL1, RAPGEF1, PNPT1, TCF7, KLRC4, SLC12A9, PRDM1, UTP18, PRCP, LTAP1, RASGRF1, RBBP6, THBD, ZNF395, ALDH18A1, QTMAN, RELB, CAMK2B, PLIN3, HIC2, SHISA5, SNX29, IFFO2, UEVLD, NDUFB9, PKNOX2, CLPTM1L, GSPT1, TMEM41B, PNMA6A, COCH, IFT57, HPS6, HCN2, MCM8, TIAM1, OBSCN, ARFGAP2, CLCN2, GNL3, LCAT, IGSF22, HLA-G, BZW1, ZCCHC18, CNPY3, ICAM1, TMEM184A, TRPM4, RERE, ST8SIA3, OSBP, REG1A, OFD1, HSD17B11, PREPL, LAGE3, SH3BP2, FGF22, EML4, SAMD1, IER5, MBTPS2, FAM161B, TGIF2, CACNA2D3, CCDC134, LRCH1, APC, TTC23L, MEAK7, POLR2A, LSR, CD58, NCOA2, SPG11, CPNE3, JPT1, DOT1L, MAPK6, LEMD3, NUB1, RAB11FIP5, SERINC2, VRTN, CRHR2, CD2BP2, NUMBL, LYPD6B, DCXR, VPS36, HDDC3, BCL2A1, YDJC, CRTAP, DIMT1, PSORS1C2, NUP43, MAP2K7, FAM50B, RASD1, TEKT2, SCARB1, INTS4, NSMF, PIERCE1, TLCD4, SLC25A30, SHC3, HBA2, CLIP2, MRC1, SPTBN4, COL27A1, PADI2, FUS, HNF4A, PIP4K2B, LSAMP, SUGT1, NFYC, S100A9, SALL4, ARC, COL13A1, AKT2, FRAT2, POLR3G, PLCL1, SPECC1L, SEC14L2, NHLH2, RMDN2, POLDIP2, HOMER1, ELANE, FBXO32, SLC2A13, ZBTB22, COTL1, PCBP4, RIPOR3, DNAJB2, ST3GAL2, NAMPT, RFT1, GEMIN6, ATF3, LSM11, CEP68, GMFG, SMG1, KCNJ1, SOX11, DFFB, ZNF550, TNC, MARCHF3, BDH1, GCDH, MRTO4, PCBD1, DHRS2, FAS, GMDS, LRRK1, KLF9, CUEDC1, APOC1, MUC20, CDH4, TRADD, POM121L2, SPG21, JAK3, CIMIP4, CD86, IRF8, BEX2, DCAF4L2, SETDB2, MMP9, BMP8B, PGBD3, PCDH10, IER2, PRCD, NAA25, RBP4, MBP, ZNF706, MED14, CCNE1, ISCA1, PCDH15, DUSP22, NATD1, ZNF200, ANKRD54, AQP7, ARSD, TRIB1, GPD1, CEP295, SLC16A3, SNX22, ELOA, ARHGAP19, CDK14, MAPKBP1, TMEM163, TRDMT1, MS4A6A, SMCHD1, USP12, ATXN7L1, WNT2B, CD22, SFRP1, PGP, UBXN8, PDE9A, PTGDR, TNP2, POMC, AMER3, GADD45G, TRIM10, LSM14B, PDZD8, SLC6A19, IFRD2, MTM1, IGFL2, SORL1, COBLL1, ACBD4, ARID2, FGD2, PRELID2, GATA2, CYB561A3, TAF9B, SLC7A8, EFCAB14, PNPO, DDX59, MYEF2, DUSP4, MYH14, TVP23A, TRAPPC9, MRPS16, PLCE1, AGBL1, OTUD7B, RRAS2, SCN1B, TCEA2, PEX5, KLHL5, ATP8B2, TEX261, NEDD9, TBC1D7, NFE2, DNASE1, RAD51D, ANKRD9, SIPA1L3, LCMT2, TNXB, KCNMA1, PRR22, YBX1, PES1, ITGA4, FOXC1, IKZF4, UQCC5, LDLRAD4, TCERG1, RETN, FTCD, GPRC5C, SLC46A1, IL17RC, PLSCR2, PGBD5, VPREB1, GHRH, MYL10, ITPR1, CNTN1, ZNF708, GMPPA, DELE1, CDO1, GHRHR, CHRNA6, CYP1B1, SEMA6D, BCS1L, NAALADL2, USP28, STXBP4, TBC1D17, GPNMB, CD209, C1QB, FXN, NLN, RBMS2, ARID5B, VPS35, CYSLTR1, BBIP1, SGMS2, HSF2, KDM5D, TREH, SYNJ2BP, EIF4EBP1, ID3, LRATD1, MAP2K1, IFITM10, FASTKD2, SLC4A7, DHRS13, HLA-DRB4, SPG7, SLC38A1, LRIG1, CEBPD, SRRM4, DEF8, DEFB124, GRWD1, TRIML2, MKX, CLCN6, ADAMTS17, PALMD, TMEM147, LTC4S, TUSC1, NEMP1, HIP1R, CA4, GCC2, PCIF1, C9orf40, CHST7, NOD1, PSMG4, PTK2B, SLC22A1, HIF3A, RSAD1, DDHD1, NUP62CL, ASB10, ARAP1, CD163, CALR, TGFBR3, SSBP2, TFEB, CXCR4, EIF5, NAP1L3, TMED4, ITPR3, MYOZ2, SHISA8, ACTR3, MSI1, TMEM204, EPC1, NOTUM, CREBZF, ITSN1, RRP9, MT1G, ADORA3, METTL15, IQCH, OPA1, DDRGK1, ITGA8, USP47, NBAS, SACK1H, EOMES, DDX6, CNTROB, CLPTM1, ENPP1, SNX1, CCDC47, ISYNA1, CEP290, WDPCP, CRYGC, DGKE, CPT1A, STXBP6, PCGF3, IGFBP2, SLC27A5, TACC1, CFAP58, QRICH1, ABTB2, C1orf21, ZBTB1, MAPK12, ITIH6, ACVR1B, BMAL1, HMHB1, IDI2, EIF4E2, TSPAN15, KCTD11, RTN1, CA1, SLC4A9, RABGGTB, KCTD13, GLUL, POU6F1, IL18R1, TNFRSF10A, TRAF1, CLN6, ZBTB43, ZBTB7B, ZNF782, AGTR2, PPID, NDUFB10, MESP1, CLIC6, ANKAR, DMP1, MAP4K4, QPRT, CD82, ASTN1, CLEC4M, DLL1, GDF15, ZBTB38, SIGMAR1, RMND5A, ADIG, TM9SF4, ALPI, ETFA, PKP4, WNK4, FMN1, MAPRE3, POLRMT, PCDHGA4, ZNF502, TMEM59L, SART3, GRM6, DCAF13, CAPZA1, SNX12, TIMP4, TMEM120B, STEAP4, GFOD1, PRDM5, PRPSAP1, IL17D, PCCA, SBF2, IL27RA, HACD4, PTGIR, PARPBP, KLF12, ATP5F1D, EGLN3, SENP5, PPM1F, RDX, TARS1, GDPD5, TSHR, H2AC18, FZR1, ACVR2A, AKT3, SNX2, PTPN9, XK, EBNA1BP2, S1PR4, S1PR2, MICAL3, MCM3AP, PEA15, TOX, STRADB, C9orf152, SVEP1, TANGO6, P2RX7, SAXO5, IGFN1, SGCE, GRHPR, NHERF2, CASP7, CNOT10, STAB1, ZNF836, NUDT4, TMEM184C, AKR7A3, YBX3, SLC36A4, NKAPD1, KCNK3, MDFI, ZBTB35, DNAJC10, ABI2, SLC35F4, CBLN2, SMG7, GAB1, PLEK, ZNF562, MAPDA, BAG1, FAM110A, TSNAXIP1, ZNF33B, INVS, DNAH7, KRT12, DNASE1L2, JDP2, FITM2, CASZ1, TMEM119, FBRSL1, PRKCQ, CLPB, BOP1, FNBP1L, SGPP2, USP38, PCDHGA8, PSD2, RIOX2, TXNDC12, LILRA1, RAPGEF6, PPP2R1B, SLC35C1, PDK4, PHF21A, PISD, NFXL1, IL12A, PARP4, ARHGAP5, TGM4, SUGP1, KNL1, PACC1, ASAP1, KDM3A, ARHGEF7, ZNF711, GIPC2, ABO, MLLT1, NSF, RHOJ, AVIL, UBR3, HPDL, BEST4, CMSS1, AUP1, NDRG3, SMNDC1, USP53, AR, CIP2A, SNX13, CFAP91, SGK2, CPB1, P4HB, NALCN, P2RY10, ETS1, NME1, THRA, ALDH6A1, TLE2, CYTH1, MATN2, ZNF254, ARPC2, ZNF709, YLPM1, CFAP410, MED12L, ABLIM1, CPNE1, ADGRD2, TPMT, SPRY1, S100A12, CAND2, APH1A, ZAR1, IDH3A, HDAC4, TUBB1, PMM2, CMTM2, SLC25A35, SWT1, SRPX, FYTTD1, COXFA4L3, SEMA3D, KLHL28, JUND, LPAR2, ZC3H6, AOX1, SPATA31G1, USP9Y, ZNF710, PIGW, SULT1C2, TIMP1, FLYWCH2, SEC13, TBL2, MYT1L, UBE3A, RARG, ITGAX, COA8, SPINK4, EMC7, TGFBR2, ADGRG6, OGFOD3, RPP25, ANKRD13B, IRF4, PTGS1, DDX3Y, CACTIN, TENT5C, GJA3, HLA-DQB2, PDCD6, NR2F1, MAPKAP1, ITGB2, GNPTAB, ROPN1, LTBP4, AFF4, ZNRF1, GATA1, ETFDH, EXOG, UVSSA, CWF19L2, CRIPT, TOR3A, NOL6, RTKN, WDR12, TSR3, LEP, PRDM2, RAB40B, ERAP1, CISD1, GTPBP6, ABHD17C, PDXDC1, SLCO4A1, ZNF292, ARMC8, TBC1D16, AK2, GAPVD1, RGS12, SEC14L4, PRR5, BCAS1, STMN2, HOXB1, STAG3, LRP1, GDA, SLC35H1, ACAP1, CAPG, TEX264, VSIG4, SLC12A8, PAG1, HOXB5, SIDT1, IRGQ, ZXDB, LTV1, ZDHHC1, ALG1, IGSF9, ENTPD5, RYK, SSTR2, PTHLH, MAP3K21, SLC19A2, NRXN3, HOXA3, LGALS2, RNGTT, DCAF10, PRKAR2A, ARFGEF3, BICD1, CHRNA1, CYLD, CLCF1, LRRFIP1, STT3B, CARMIL1, C16orf78, SLC38A7, DLC1, CAMKK2, HRK, BGN, PWWP2B, HDAC2, IL17RD, DHRSX, CFC1B, AMPD3, CCDC50, CEP135, USP46, SCPEP1, SNAP23, HECTD4, LOXL2, FAM110B, SEZ6, PUSL1, UBASH3B, TMED3, SMYD2, TLCD2, PCYT1A, NDUFAF2, PPP1R7, FOXL1, NCBP2AS2, GK5, WIPF3, SIRT5, DNM1L, PHETA1, PTX3, CSTA, TMEM267, LRRC74A, TNFRSF13C, ACAT1, HLA-A, TPI1, FAM181B, SYNDIG1, PGCKA1, TTC12, FCGR3B, DUSP14, PHLDA3, ASH1L
